Gene lists read by software from the paper's tables and supplementary files (Rummagene). Names were converted to human gene symbols, whatever the organism studied; row order is not kept.

Genes (17): ARNT2, BMP4, CHD7, FGF8, FGFR1, GLI2, GPR161, HESX1, IGSF1, LHX3, LHX4, NFKB2, OTX2, PITX2, PROKR2, SOX2, SOX3
Column: fped-08-600962.nxml--Transcription_factor
Caption: defects and midline abnormalities such as cleft lip and/or palate, as well as CH (**Table 1**)  Mutations and characteristics of genes involved in syndromic hypopituitarismHESX1SOX2SOX3OTX2PAX 6BMP4FGFR1ARNT2GLI2FGF8PROKR2GPR161IGSF1NFKB2PITX2CHD7LHX3LHX4

Paper: PMC7902025
